Paper: PMC8971511 (part 5 of 6)
Source: Rummagene, which extracts columns of genes from supplementary tables. Genes are given as human symbols even where the study used another organism, and not in the table's order.

Column: 41392_2022_905_MOESM15_ESM.xlsx-shA2_72hvsshA2_0h_A5SS-geneSymbol
Caption: 5’ ss exon (A5E), mutually exclusive exons (MXE), and retained intron (RI) (Supplementary Fig. S**2**)  Supplementary Table 2 RNAXXXseq
Genes (2041): IPO4 THOP1 NSD2 POLR2I ADARB1 BDH2 MUTYH WDR91 EEF1AKMT2 TTPAL CEP78 WDR4 CCDC57 CCDC24 DBF4 SIDT2 NDUFS5 SELENOW SF1 STX16 MRTFB MFF VARS2 PPIA ZNF160 SERPINB6 PNPLA4 IKBKB UBE2H ITGB1BP1 CCDC125 TOX4 ITGA7 TFDP1 ARIH2 DECR2 PIDD1 P4HB EHMT2 MDH2 AGPAT1 NT5C2 PARP14 SLC41A3 TTC8 APTX RINL DVL1 SYNGR1 NCBP3 GLMP APBA2 MTERF1 MMS19 EEF1D TBC1D8 CDT1 CCDC7 CTBP1 SELENOH LSM1 EFTUD2 MYL5 CIBAR1 CEP131 RPS26 ABCA5 PBX4 CLSTN1 MDK CSNK1G2 CPT2 ITPR1 TCF7L2 ANK3 RAB34 PEX1 ESPL1 VAMP7 MAP3K12 PLPBP NUDT1 EPOR NSUN4 RSRC2 FIBP CSTF1 TIRAP ZNF410 ADSL N4BP2L2 CNDP2 MRPL24 RCN1 BZW1 VAMP4 MDM2 SASH1 NAP1L1 CDAN1 NELFCD CHLSN SCRN2 ZSCAN5A ACAD9 COX7A2 FXYD5 JTB CIZ1 POR DNAJC16 ATG9A RPS15A SDR39U1 ZSCAN25 HEY1 ABCB8 CS TACC1 SLC4A11 LAS1L DLGAP4 HSD17B7 ARHGDIA EML2 IDH3G VCPKMT TSN TALDO1 RPS6KB2 CYREN GARNL3 CLASRP COMMD10 GPR107 ZMYM3 LMX1B TXNDC17 CTNNB1 GORASP2 TRNT1 ABHD17A NOLC1 ANKZF1 MRPL9 ULK3 TCEAL1 CENPK DNMT1 FNTA RPSA UPF1 ENGASE AKR1B10 MAPKAP1 CABIN1 NDUFV1 POLE3 DEF8 ZNF3 TUBGCP4 TMF1 COP1 WIPI2 LZTS3 CAPS2 BRMS1 TXNDC9 EIF3F LIME1 RPS25 ZNF561 BKGD FPGT PHPT1 RIOK3 KLHL24 MTRR ALDH18A1 COPA CNBP SLC29A3 P4HTM TMEM33 NPIPA1 BCLAF3 UNC5D GOT2 TBCD PMEL ANKLE1 TSEN15 PEX10 HSD17B12 CCNL1 SCN3A ROBO3 RNF157 KBTBD2 ATG2A HNRNPM NELFE MSTO1 PARP2 MLH1 PTPN4 CARD19 CMTR1 BICD1 BRD8 HEMK1 RAPGEF2 BUD23 NLN SRRM1 ATG16L1 ANKRD54 TMBIM4 YAP1 RAD50 DHDDS STK36 SLC35A2 PTPN18 ALDH16A1 SCARB1 IMMT LARP7 MTERF4 THOC6 SRSF5 LMBR1L TRAF4 KDM5B MAN1B1 ARHGEF9 KDM5D NSMCE2 SEMA3B SLTM TASP1 ETF1 L2HGDH SLC25A39 ZDHHC4 PIGA FADS3 RPS2 FLNB UBE3A HAUS5 TYW5 COA1 GRHPR ASIC1 RNF123 EIF3G EFHC1 CAB39 ANXA2 SRSF1 PCID2 POFUT2 IP6K2 TMEM9 SERF2 CCHCR1 STARD4 GEMIN8 MRPL55 PLEKHH2 PPIF DPH1 SLC2A6 DYRK4 ZFYVE27 ANKDD1A DAP3 HDAC6 WTAP CBLB ACTR1B SETD2 DPH7 ABCD4 CPEB2 ARRB2 SLFN11 FAR1 RBIS C5orf22 MLXIPL SPATA7 HSPA9 DEPDC5 ADCY9 EPB41L3 NCKAP1 ENPP2 ELOVL1 ZNF652 JADE2 TSPAN17 NARF ASAH1 XBP1 RNF145 TTC31 THBS3 HDLBP PUS7 PRRC2C RBMS1 SMG9 PCNT RMND5B LARP1 INIP TMEM258 NME7 WDR45 TAF6 SLC12A7 MAPKBP1 WDR41 MICALL2 POP4 ELMOD3 EVPL SERPINB8 DOCK7 MTA3 MICAL2 SPATA20 TBL2 LGMN BRCA1 CD44 PSMC6 MTX1 IREB2 UPP1 EXOSC10 ZMAT2 NOAZFP FBL PNKP MIGA1 DDX5 DIS3L2 RNF170 APRT CUL7 GPRASP3 CDK5RAP3 C6orf136 AFTPH CLPTM1 PDCD6 ERAP2 NCOR2 ZNG1E VEZT AKNA IDH3B SH2B1 ADAM11 DNAJC2 RGL2 CENPX SSR3 ZFP90 KIF21A ODF2 PABPC4 CUL2 SEC11C TMCO6 SUOX CCNDBP1 HMGN1 SPTAN1 ZNF707 PHC1 BAX INPP5K CAPRIN2 MT1X ZFAND4 MRPS11 PELP1 ZDHHC14 HSPD1 RPS8 IFI35 EME1 SHMT2 ABTB1 NPHP1 NDUFA13 LAT2 SNX14 RNASET2 ARFGAP2 TCEAL4 PMPCB CPSF7 LYN SPACA6 U2SURP MADD TMEM128 CLK3 DCTN1 APEH ERAL1 AP4M1 BACE1 SNRPA1 NDUFS8 PRKRA DDX47 NPRL2 RBMS2 MAGIX POLR2J3 OTUD5 SMG7 ITGA3 NXPE3 STK25 CENPH MAP3K4 VARS1 SS18L1 NUP42 SNX17 HSF4 IFI27L1 UBXN6 NDUFAF6 PAXIP1 FAAP20 RPAIN FASTK CCDC82 CDK16 HIPK1 GNPDA1 SMARCD3 ST7 CCNQ TRAPPC6A POLR2G UBL5 WDR47 MICALL1 KANK2 C19orf47 OSBPL5 EIF1AD RAB4B CAPN2 SLC26A6 WASHC4 NALCN LTBP4 CPNE1 ZNF740 PAXX MCMBP THNSL1 NUDT16L1 SZT2 NDUFS7 PIGN ZNF384 ALG3 SPSB3 PPP1R16A HPS5 STK16 DGLUCY ARHGAP27 SLC2A3 PEX19 C14orf93 MRPL28 ENY2 RPL10 BEND7 PITRM1 RDH11 CCDC150 PRDM10 INTS14 DPM1 CCDC88A RPL21 CD99L2 NDRG2 FXR2 UMPS CLCN7 DPF1 MPHOSPH9 TBCE TMEM230 CSK LRRCC1 GMPR2 RFNG PARP10 MAT2B IL1B SGO1 CDK11B RWDD2B COQ8B MON2 CYP4F3 PPFIBP1 TRPM7 RALGAPA1 SLIRP EIF4ENIF1 ATP6AP1 LGALS3BP BRPF1 IFI44 PKM TBCB ERC1 RPS16 PPP2R2D SMPD4 KHDRBS1 MATCAP1 DMAC2 RALB MYO19 MGAT4B DET1 MTF2 RASSF8 POPDC3 DDX54 SMARCC2 BRWD3 FBRSL1 LMBRD1 MED12 CHEK2 ALMS1 RDH13 TRIM16 NOP56 PUS10 TSR1 MIGA2 ATXN2L EVA1C RABL2B TATDN1 RBM10 SHF USE1 IFT140 MAD2L2 RALGPS1 AFDN AREL1 SELENBP1 IL4I1 MRPS2 SNRNP70 RPS3 ZMYM1 ZNF621 ZC3H11A PDXDC1 PTPN13 ARL16 HECTD3 ANKRD36 RPL17 NCEH1 SPIN3 ZNF341 SH3YL1 DPH2 GPR108 WDR19 BOLA2-SMG1P6 SMARCD2 REPS1 SLC52A2 DENND5A PPP2R2A NME3 CERS5 TMEM52 LIG1 ZNF559 TNS2 WBP2 RPP21 PARP1 DCUN1D4 IFTAP HNRNPA1 NRM GRB7 CDK7 BPHL PCM1 GOLGB1 HID1 MED23 ZNF276 CEP164 PSEN1 YIPF3 PIGG NTHL1 ICA1 ATOSA ZNF302 ELMO2 IBTK HSD17B4 TTLL4 STRADA RMP64 PABPC1 GSTZ1 USP54 MAPK8IP3 ZC3H14 HMGN3 OVGP1 RPP30 ZNHIT1 YBEY CERS2 AP1G2 SLC25A19 CEP170 ADGRG2 EOLA2 CSPP1 BLTP1 UPRT ABCG1 HNRNPC SMUG1 XPO1 COX7C RPL30 TRIM45 UBE3B ABR NCK1 BCS1L NAA38 TTF2 PLPP5 LINS1 FBXL12 RACGAP1 UBE2I KMT2D FBXO38 COQ10A IL17RC CLIP2 FGFR1 C18orf21 SLC25A1 HARS1 UNC45A ZWINT PHC2 TSNAXIP1 MYL6 PPIE USB1 ARAP3 NFKBIL1 METTL4 SLC50A1 EPGN MCRIP2 DNAJC17 SMARCE1 TUBGCP6 HSCB HTT ACTR6 ARF1 MYO9B BTN2A2 TMEM150A NCAPG NFIB RPS6KL1 NR1H2 ALDH3B1 HACL2 CBX1 ZNF544 TRMT11 DHPS GALE MGST1 BIRC6 PCBP3 NABP1 C1orf35 CLPX RAD9A ITGB1 ARMC10 FOXP1 INTS3 UFSP2 UBE2D3 BRF1 UBE2J2 SYTL2 ADCY7 KMT2A DVL3 TMEM147 TRPM4 FUS E4F1 NAT9 HEXD PCNX4 RHOC SLC8B1 SLC11A2 ABCC4 STPG1 DYNC2I1 ITPRID2 EIF4G2 PHKG2 CSPG5 RALGDS USP7 HECTD4 TMEM208 ZNF596 PHF1 NPHP3 NUCB2 NUBP2 DNAJC11 TMBIM6 TFRC BRAF SH3TC2 TGFBI COQ7 CIC TPP1 ALDOA PHGDH CCDC14 MRNIP ATP11B BZW2 TRA2A GYG1 NCDN NDUFA3 TRAPPC14 NDUFAF7 GDA DMAC2L EHMT1 TRIM7 PCBP4 TM9SF1 SETDB1 RPE TFR2 CDK11A ANKS3 ATPSCKMT XPNPEP1 SEC31A HTRA2 OSBPL2 RNF40 PPME1 HDAC10 UBE2N TMEM177 ENTPD4 RPL7L1 POLR1C GLOD4 ZNF695 ZNF202 ACAA2 LNPK INTS6L USP21 POLD3 CLDND1 ADISSP SND1 ISY1 MITF BCORL1 CCDC120 VCF2 NOL8 MEF2C ECHDC1 MBD5 WBP1 ABCC3 HUWE1 CHD8 CELSR2 VEGFA TIA1 PPP1R12A GNB3 CHD9 LRTOMT CHD2 PEX5 GRK2 ERBIN ADAR ERCC8 DMAP1 ZNF664 INTS2 TM2D3 CENPT EMC4 GMIP ZKSCAN8 TRPT1 ALG9 RAB5IF TACC2 WDR74 CINP TMEM218 ISOC1 MRPL11 FHIP1B FAHD2A RNF146 MZF1 PLRG1 WDR18 JKAMP SLU7 TMEM134 TAOK3 IDH3A EPB41L2 NOB1 MTRES1 RETSAT AIRIM ADD1 R3HDM1 EXOG TXNRD2 LRRC49 SUCLG1 CTSB FRMD6 PRMT1 GAA HNRNPH1 IRAK4 FDXR ACOX1 IMP4 PLEKHM2 ANXA1 WHR1 RAD51 TMTC4 NR1H3 CDK10 SUPT7L PIGT NTMT1 KCTD9 AAMP ADAM15 DDX11 POLR2E KIAA1191 ALPK1 CAPN10 SIGMAR1 MGME1 PHC3 MRPL2 KANSL2 ZNF7 FLII TSPAN4 TANGO2 ATAD2B MPI OBSCN ARIH1 GATD1 PLSCR3 PRP4K MTRF1 NECAP2 TMEM68 SAMD9L CCDC136 ELAC2 GMFB PCMT1 DENND4A SLC33A1 ARL6IP4 NPL KPNA6 SPEG ARPC1B PPP1R7 SH3BP1 PPOX PEA15 PPA2 SLC12A6 KAT6A FAT1 FKBP10 SP2 SLC25A3 RPUSD3 RFC5 CNTROB GGA3 NMD3 TMC4 MAP3K3 ZNF101 ATP13A1 MIA2 MYO10 RPS6KA4 NEDD1 SUMF2 MTA1 MATR3 BRWD1 ARHGAP22 SEMA4G CHCHD5 BLTP2 ESYT3 TRMT10B TVP23C-CDRT4 PLK4 CFL2 GOSR1 CPEB3 ASAP3 FERMT1 SSR2 CHMP1A IMPA2 PSMD6 USP8 ZNF598 RAP1GDS1 NOSIP GSTCD CHRDL1 SLC25A37 SLC4A7 AFMID PAX6 PON2 PTK2B DENND4B TEX9 SSH3 DENND6B ANKRD42 TRERF1 RPL3 BEST1 HADHA GOSR2 CCNB1IP1 GET1 SPATA18 ERCC3 TIMELESS RPL10A VPS50 HEXA HM13 PHB1 NKAPD1 SMARCB1 MID2 PSME1 BRSK1 NECAB3 CLN6 NSD3 MPP1 ZNF37A FBXW5 SLC25A22 POGLUT1 MYCBP2 DPP7 SUN2 STUB1 PPT1 TMEM126A CNOT1 USP32 SCNN1A HMBS PSMA6 EEF2KMT ARFIP1 ZC3H18 RSL24D1 EXOSC2 APLP2 CCDC32 CNOT6L PLK3 YTHDF2 STARD3 ATP5F1A UBE2V1 TMEM245 HDGF DDX56 PYROXD2 RNPEP SLC17A9 COPS3 CARD8 KLHL17 FLOT1 MED15 RABGAP1 TAMALIN TRAPPC4 HSD3B7 CNOT8 PARD3 ING5 KREMEN1 DDX3X ERBB2 PFKM DST GABPB1 NIT1 TDRKH CDC37 SPIDR PRDX1 KIF2A RNF31 PES1 EXOC3 ALG1 CNN2 LONP1 NT5M TPRKB AKR1C1 GSTK1 NT5C3B MAEA MEN1 FLOT2 LCLAT1 PLAU POLR2F SCART1 AKTIP NAE1 GGCX TECR TVP23B NFU1 PDGFRB KIZ USF1 AP1G1 PLD2 SH3D19 FARSA RECQL CASP8 TP53I3 KIAA0586 WRAP53 DBNL PTMA NAA50 COXFA4L2 REX1BD CLIP4 EGFLAM ANAPC15 NECAP1 NRP1 CREB3L4 EFR3A BANP BDNF DHX29 ZMYND8 SERGEF PPIH RBBP5 POP5 TMUB2 LMLN ZNF232 PARL HLCS AFAP1L2 AKR1A1 PSMA7 GGA2 KLF7 HPS4 THOC2 CCS SMARCA4 ZNF34 ETFRF1 HMGA1 PDHB CHMP4A WDR31 DRG2 EEF2K COL27A1 THRB UFD1 TRAPPC6B FAM185A ST6GALNAC6 MPPE1 LETMD1 PHLDB1 KRIT1 HSD17B10 RPL6 ATXN2 CASP8AP2 TRIM3 DMPK SAMD4A SRSF2 PANK2 MRPL52 COG4 SDHB DIMT1 NF2 CCDC78 PARP9 UBR3 ALS2CL ZNF148 TRO GSKIP CKB MRPL38 DCTN2 AADAT HAUS1 PTGES3 RACK1 POLD1 BPTF GCFC2 DDX55 CEP95 MRRF KAT6B PAK4 IFT81 SNF8 ZBTB35 CMTM4 CPS1 FIP1L1 LIN54 DUS3L MOSPD1 CHD4 OPA1 DENND2B EOLA1 IRF3 TLE1 SNRPA HMGN2 SEC23B PVR ZRANB3 OTULIN YBX3 ACSF2 ANAPC4 NEBL SLC35A3 STX10 AMPD2 PASK ROGDI RNF13 C12orf43 NAA16 CCDC159 RAN KRTCAP2 NDUFA10 WIPF2 ZC3HAV1 XPOT EIF2D EZH2 VPS29 ABHD11 MCM8 ARFIP2 NPEPPS PER3 PECR MID1 NEK11 AURKB CD151 HECTD1 RB1CC1 PHF5A EIF6 MTIF2 TCTN1 PLCD4 NAPRT MTMR11 ATP5MC1 KDM5C TRIM6 ATP13A2 UBE2T AGBL5 PKMYT1 SREBF1 ANXA5 IFT80 GADD45B DRP2 GUK1 LAMTOR4 HDAC7 ZNF839 MYL6B MLX CLK4 SLC6A9 MRPL21 LLGL1 CHTF18 PRPS2 FAM219A GPAT4 STAT6 NCOR1 KCTD18 DDX46 AZIN2 SACM1L TCF4 GAPVD1 DDX51 ABCC2 HOOK2 ZNF606 ZDBF2 ZNF180 SAFB2 DDX17 PARD3B ADGRV1 RPL13 PLXNB2 TEAD2 SVIL ARMH3 PAN2 RAPGEFL1 SORBS2 USP34 B4GALT4 NEURL4 CLN8 ISYNA1 ZMYM5 C18orf54 CATSPER1 NT5C IVD PGAP2 CXXC1 CENPW CAMK2D MPRIP UIMC1 MTCH1 TRIO CYB561A3 PCCB SUMO3 GPN3 CDKN2AIP ZNF461 ZNF585B ADGRA3 PILRB ZNF791 PHOSPHO2 PDZD4 ATP5MG TRRAP RFC2 HELZ SMIM29 BACE2 ITFG2 MYO5C PAQR6 TADA2A GOLGA3 RLIG1 MALT1 QTRT1 PRPF31 ADAMTS13 PPP4R3A MVD MRPS23 INTS8 YDJC BLVRB OGFOD3 GNAS QTRT2 RFX5 NUP98 CFAP410 KTN1 RMND1 FBXO3 AFG2B HSF1 MED22 BCAP31 MYO18A RPUSD4 DAG1 DHRS13 MAPRE3 HAGHL ATP5PO NFATC4 ZNF527 ZBED11 MTO1 LANCL1 POMT2 CD109 NFE2L1 ZNF383 GNL3 GDAP1 PACRGL C12orf57 TRAPPC11 COMMD2 GALT SLC12A4 CCNL2 USP37 ENTR1 DHRS12 PQBP1 DEPDC1 EEF1AKMT3 RPUSD1 TROAP ALKBH6 ARHGAP19 GSS NDUFB10 ZNF229 ZNF221 TUBG1 MBD4 NPIPB5 RPL12 CYB5R5 CDC42SE1 PAX8 CSAD ZSCAN31 STX4 RNF144A CALD1 TAF15 JMJD8 RO60 ADPRM PPFIA1 CNOT4 USP5 YPEL5 NOC2L SNX25 WWC1 NOL3 GANAB MFSD11 CAMKK2 EYA4 MAU2 SORBS3 APAF1 CAPS PTPRU PSME3 FASTKD4 ACCS CLN3 RPLP0 TRIT1 ASCC2 AKR1C2 CLTC ING4 APEX1 LSS ENTPD5 MBD1 SNX11 RAB15 DISC1 TRMT1 MYD88 LIAS DNAH14 GEMIN2 TBL3 PPP2R2C ZFAND2B HADH FDX2 SLC37A4 ZSWIM8 CAST PSMD4 UBE2D4 RNF185 ZNF558 BSCL2 ZNF195 GTF3C1 DNAAF3 TTLL3 PPP1R37 ARHGEF40 ARHGAP11A MAP3K14 E2F4 SERHL2 IMMP1L CCDC91 PCGF2 PDE4DIP PRDM4 USP9X AGER ZFAND1 PHYH TCF25 TMEM126B KLC1 ZNF783 TRMT2B NTAN1 AURKA RAD51C ZNF641 NUDT12 SP100 DAXX UBXN1 SNRPN PRPF40B PLAGL1 RAD52 MUS81 RPGR DVL2 PML ACY1 NR3C1 ABHD3 ANXA4 TSC2 NT5DC2 NCOA3 SELENOF NIT2 INPP5B MLKL MIB2 AUP1 WDR73 SCARB2 DNAJC27 PRMT5 PLOD3 ANAPC5 RABGGTB SCO1 ALG11 INTS11 SART3 HPS1 EIF4B FKRP ATP8B3 MAGOHB CGRRF1 CDC25C FANCI RPL41 PTCD2 RNF214 RAI14 CTIF RECQL4 PBK ANAPC11 TRMT6 HNRNPH3 NFS1 FIGNL1 PARK7 CIAO3 TMEM106C MCM4 ADGRB2 PPP4C SS18 COCH YY1AP1 FANCL DPY30 AMDHD2 SLX9 CDK5RAP2 PSMA4 RAB3IP OSBPL3 LPIN3 LRSAM1 PTK2 PPP6R3 SAT2 BCL2L11 CENPC BAG6 COX4I1 SLC75A1 CEP41 SHKBP1 POMT1 PSMC3 PSTK SSX2IP MORN2 RINT1 POLR3H MAN2A2 NPEPL1 CLCN2 PTGES2 DOCK5 CAND1 CHCHD7 FZR1 VCL ATAT1 DNHD1 MAP4K4 BIRC5 PAXBP1 ZNF33A MINK1 PLEC RNF220 RPS19 NAA60 AKAP8L MRE11 SFSWAP WDR55 METTL23 KIFC3 SLC25A45 WNK1 BABAM1 WDR83 PIH1D1 SLC22A17 ZZEF1 CASP7 ITFG1 ZHX3 RNF25 BECN1 CHID1 MGLL ATG4D ZNF550 DYNC1H1 RNF126 SURF2 KAT2A ST3GAL3 RPL7A RPL13A VPS28 TMEM231 FAM149B1 CENPN CD163L1 ST3GAL4 CSF2RA PLD3 ALG13 ATF7 RCC1 DGKA GLTP CES2 ZNF552 PRKG2 UBAP2L PACS2 DCXR MST1 GORASP1 ZNF688 PTOV1 MTHFSD FMNL1 OGFOD2 SPG7 ZNF24 COL16A1 ENSA EMC1 GCNT2 USP48 DUS1L OPN3 PPP2R3C TFG KRABD3 TSTD2 PLPPR2 NUCB1 RPL35A INTS7 GPS2 EOGT NMRAL1 SCAMP3 SLC25A14 NUB1 METTL26 STK11IP EMP3 MCOLN3 PSMD9 COPS6 RPS12 EXOSC1 TCIRG1 TLE3 WAC CLTCL1 UQCRH NAA10 KDM8 OGFOD1 VDR PCYT2 RSRC1 OSGEP CHD3 DNAJC19 PAEP PNPT1 RPP25L GNPAT CTNND1 PTBP3 HNRNPU WDR35 ITSN1 ZC3H7A STRN4 FCF1 DALRD3 MAPKAPK5 IFI6 PLEKHG4 WWC2 ZNF821 TFPI2 DUS4L ATG4C RCAN3 POLL STK40 DHRS7 TBC1D7 SEC61G CLDN12 TENT5A LZTR1 SNRPD3 OCIAD1 CD46 RBM8A DEDD2 U2AF1L4 THAP5 CAMK2G POLR3C TARBP2 CENATAC CNOT12 TRIM24 TOP3B RSRP1 TTC19 SSBP4 TMEM175 TMEM161B FBXL6 PLEKHH3 RABGAP1L MTRF1L ILKAP RAP1B RRP1 INPP4A HUS1 ATP2C1 ANKRD12 BCAR1 ZNF266 RPS3A PRKAG1 TP53I13 TMEM94 AQR FAABTP KHSRP SKP1 TBCK COMMD4 PTK7 METTL8 SAAL1 TRAIP TOM1 DCAF11 ELP6 GPAA1 HLA-A CNOT6 ZSCAN26 KIF22 RBM3 GON4L AKR1B1 RBCK1 NHEJ1 DBNDD2 ZNF692 PSMD11 MPV17 DDX19A CANX GCDH BCL9 SEMA4B SMC4 CUTA CYB561 THOC7 CHUK BTAF1 ZNF653 MARF1 ASB9 NME6 NRG4 UBQLN1 METTL17 MORC2 HDHD2 B4GALT6 SUV39H2 BCAS3 SETD6 SLC9A6 GTF2H2C PSME3IP1 MKNK1 U2AF2 NME4 TSEN34 KCNK2 HYOU1 TCF3 DENND4C EIF2B5 IDUA CLPTM1L NDUFV2 ACO2 FBXL19 SPATA6 PRC1 GAPDH CTDSP2 RELL2 CLEC16A LRCH3 RHOT2 JPT1 ARHGAP4 MRPL43 DEDD MCTS1 ECT2 THUMPD2 RNF167 IFT22 RABL3 RAD51AP1 SOX6 TESC SH3RF2 MRPL42 HP1BP3 UBE4A CASK SCN9A XRRA1 KLHDC4 GMPPA DCUN1D1 EPM2A PROSER3 TPM1 FAM91A1 OSBPL1A HGS CTSL CTSA THOC5 UFM1 AUTS2 ZGPAT PLEKHB2 UNKL TSLIG1 SLC39A11 PSMC3IP FAAP100 EXO1 HAUS4 SSNA1 BACC1 TXNRD1 INTS1 LETM2 PUS7L NLE1 CARS1 FANCA OS9 VRK3 PHACTR4 ZNF827 BCL2L1 SLC19A3 SPINT1 PRKCSH ATG16L2 KCNN4 IRF2BP2 GABARAPL1 SLC36A4 SEC14L1 CABYR STAT3 TP53BP1 SRSF7 RCHY1 SLC25A35 LDAH ECI1 DPAGT1 PUM1 WDR90 WDR26 NDRG4 SMG1 USP43 CIRBP EIF3K EFEMP1 PTPRE ANKHD1 HERC1 PNISR CACTIN KRI1 CLCN5 FAM219B FPGS UBR1 PLIN3 BCR MAPK12 TOP3A PARP6 EEF1A1 ROBO1 TTC1 CDK20 CASP3 RNASEK TAX1BP1 CEP83 PIGH ALG6 EPS15L1 RABGGTA CRELD1 HYI TAF1D CCNT2 HAX1 ACAA1 BCL3 SMARCA2 PRPSAP2 LARS1 FBXL3 P4HA2 TCEAL3 IQCB1 SCAPER TWNK SNX15 ARID4A TNNT1 SLC29A1 CRK ZNF610 TSC1 ELP5 ZSCAN9 ANGPT1 SDHC NEMP1 NETO2 FECH ACTL6A HDAC1 RANBP3 POLR1A CWC25 UROD CCDC66 TIMM50 SLC39A13 FKBP1B ITPA TECPR1 FAHD2B POLM NDUFS1 IFT56 YJU2B FBXO27 CCNC ZFPL1 DXO ASPSCR1 KMT2C ADNP2 UBE2Z ANKRD13B

Column: 41392_2022_905_MOESM15_ESM.xlsx-shA2_72hvsshA2_0h_RI-GeneID
Caption: 5’ ss exon (A5E), mutually exclusive exons (MXE), and retained intron (RI) (Supplementary Fig. S**2**)  Supplementary Table 2 RNAXXXseq
Genes (2102): PPM1M ARTN ASCC2 TMEM234 FLNB NUDT5 MAMDC4 ATG16L1 UCKL1 NARS1 PCSK7 CARD19 RBMX WDR83 NPIPA1 ZNG1C IL11RA AP5Z1 SCYL1 TMEM116 TMEM138 MAPK8IP3 SH2D3A ADCK5 PIGT PTK7 ZDHHC4 WDR24 MYL6 ZBTB35 CSNK2A1 SMARCE1 ALDH16A1 PNKP ATAT1 FAM133B HADHA UQCRC1 DALRD3 PMPCA ZNF789 SCHIP1 IRF5 ENDOV SEPTIN5 FXR1 AKR1B1 TLN2 MLX ZSWIM8 USP34 RALGAPA1 SLC4A11 FCSK PLAGL1 AP3D1 EDC4 KRT8 RGL2 ADHFE1 SASS6 NCAPD2 CD46 DGKA RBM6 SLX4 PDPR GMIP DDX55 RETREG2 MRPS7 NIT2 QKI ATP2A3 FTSJ3 FAM3A THAP7 SLC25A45 NCKAP5L TPM3 ARID1A LPCAT3 TANC1 FBF1 CANT1 RNH1 ACAD9 CRIP2 PHPT1 COQ8B CLTCL1 NFE2L1 PLD3 OGFOD2 IRF9 GATD1 TSC1 RPS27L ARL8A TAMM41 ALS2CL YJU2B DPH1 VIM CDK5RAP3 CC2D1B DVL1 HSF4 ITGB4 AKAP8L ADARB1 RELA POMT2 TMEM79 PROSER3 UNC45A PIGS KLF16 POT1 GPS1 PHF1 PABPC1 TUBGCP6 CCDC157 TFPI PPT1 GPC1 AASS GALE SPNS2 TLCD3A ENTREP1 DENND6B OPLAH PNISR GLG1 ECH1 NR1H2 ZFAND1 NUDT22 RNASEH2C RUNDC3A TMEM208 ADAMTS1 ALPK1 RGL3 MPPE1 BLVRB ADA NSD1 EIF4A1 PGAP1 GGA3 CYP4F12 GRB7 SH3TC1 EFNA1 RPP30 NOXRED1 TCF4 BCL3 AKT1 QARS1 MBD1 KRI1 RPS6KB2 UAP1L1 FASTK GPD2 ECSIT WDR81 UFD1 IDH3B SLC44A2 COQ10A ZNF438 AKR1C1 CEP131 NBPF9 RNF181 CHD8 DHX57 SCAMP2 ANAPC4 RPS15A CD164 COMMD4 PLSCR3 DEF8 DAXX STX16 FNBP1L AACS NKTR ATXN7L2 GNG5 ITGB1BP1 MATR3 BIRC5 ENOSF1 STAT6 ZFP69B INTS3 PPP2R3B BBS1 CHTF18 HERPUD2 CDCA5 TOP3B RNF167 DNHD1 DNMT1 TNRC6A CCNK RPS16 MAP3K1 FBRSL1 IFT88 XPOT PTCD3 RPL17 ADAM8 FKBP2 KAT8 LMLN C1QTNF12 CALM3 SLC47A1 G6PC3 TSPAN17 RASAL1 VMA12 LARP1B CLN3 DYNC2H1 TRABD ZC3H18 DDX3Y CCDC82 RBM39 CSTPP1 ADGRB2 PSMC1 TRIM28 CYP4F3 SETD4 RCHY1 YIPF3 HTRA2 RBM3 XBP1 MCM3AP TSNAXIP1 OSGEPL1 ANKRD13B CREB3L4 FDX2 NDRG4 PMM1 AMBRA1 TFR2 ATP5MC1 CENPV VARS1 FLOT1 TMEM33 MOV10 HCN3 BLTP2 KDM2B QRICH1 SLC5A6 CNKSR2 SEMA4B RPL19 UNC93B1 TMEM80 CARS1 DCAF15 C1QTNF6 BEST1 TRPT1 MICU2 ITGA2B ELP5 TPM1 NAA40 DHX38 RNF214 ACTR3 NSMAF IRF7 SIGMAR1 TDRP PDXDC1 OS9 MAT2B ZNF593 CDCA3 RPS3 CIRBP SDC3 BTN3A3 RASSF7 FAHD2B LAT CCT8 SEMA3B ZNF10 PI4KA ITPRID2 PXDN SELENOM REV1 LMNA PPP4C MRPS18A TBC1D25 KDM5B MST1 ALDH3A2 NCOR2 RPL37A KRT80 CWC15 MKRN1 SAFB ZG16B NOL11 NCKIPSD TRAF4 PSMA1 RNF213 CARM1 KDM5D ABHD16A INTS11 TRIP6 APBB1 PPP1R35 CCDC9B RIPOR1 NDUFAF7 TEPSIN RSRP1 ARHGAP33 MRPL4 ZC3H14 CDC40 OST4 ABHD14B NACA B2M IFT172 NECAP2 SSH3 HGS SRSF4 TECR ANKZF1 ARHGAP35 SMPD4 PHF19 MTCH1 SSRP1 KMT2D WRAP53 TRMT1 COPS6 DPY19L3 SCART1 TBCA RNPEPL1 MCM10 RPL38 PLEKHG3 MECR INPPL1 COPS5 MED13L USP39 SGK1 HELZ2 ARF1 SYNE1 DSN1 ZNG1A FARSA PTPRN TCF3 THOC6 COCH UBA52 ARHGEF18 CD151 CFAP298 PROC POGLUT2 PSRC1 PRR11 TMEM222 ACY1 U2AF1L4 GSDMB PDIA2 NIP7 FIBP ANKRD52 FLT4 PCNX2 CBS STK31 CCDC150 DDX3X MTO1 ATF3 TRNAU1AP DDX24 LGALS9 AZIN2 SLC27A1 PDZD11 MED23 ZSCAN25 BMI1 NCAPG2 GSAP FSTL3 PNP RNF40 DDX19A GGA2 ACD FZD6 PACS2 MCAM GNB2 RGS2 PDCD2L RPS6KL1 NPHP3 RPL28 CLPP POLR2I TMEM52 USP5 KRT15 SKIC3 CLK3 MOSPD3 PHF7 TP53 CDK20 TONSL SLC25A37 SFT2D1 RPP21 HNRNPA1 CEP164 IGFN1 BRD2 UBR1 INO80E QTRT1 GCGR PRDM5 SPAG5 CFB LIN37 EPB41L3 ELAC2 TMX2 PKD2 EXOSC8 GCH1 MSRB1 ALDH3A1 RPS28 BHLHE40 MBD6 RPS17 MRPL52 BRPF1 PLA2G4B AKT2 ABL2 POLR3GL TAP1 PIN1 COL6A3 HAX1 PAX6 FBXW5 CUL9 CCAR2 TTC31 ASL DDB2 YIF1A TSLIG2 EEF1A1 BRMS1 SSB ZFYVE26 EIF4G2 STARD3 CAPG CCDC125 ARID5A MFF TAFAZZIN MIIP CASKIN2 SPRYD3 HLA-DMA OGG1 DLG1 TTC5 VPS52 ZNF3 NICN1 MAP3K14 CREBRF CDC45 SRSF1 ACP6 UROD ARSA SLC25A18 SLC37A4 KLHDC4 GAPDH DBN1 HADH HSP90B1 MAP3K7 KDM5C DKC1 CCDC159 RAVER1 MSL1 E4F1 TTC14 ZNF383 ATP6AP2 KAT6B CNPPD1 METTL2B UBXN4 CDK4 POGZ EXOC3 EIF3B EPB41L2 LZTR1 MDP1 CASP1 LEMD2 PSMC5 DXO PPFIA3 TM4SF1 PPME1 EZH2 DBNL CDCA2 ZBTB17 PRR14 CCDC78 EEF2KMT KIAA1217 SPSB3 TOX4 ADAM10 MYL6B NOSIP FAM135A ATG16L2 ALKBH6 RACK1 KMT5C EIF2A GTF2H2 GMPPA CTC1 DVL3 BUD23 DDX39B EPS8L1 MRPL28 CIZ1 EIF2B4 ATG4B TIMM21 AAAS ESYT1 TCF7 PSMB8 MMS22L BAP1 ABTB1 DDIT3 SGSM3 ARL16 CPLANE1 ZKSCAN1 TFAP2A TACO1 SELENOS ABCC3 RAB26 GTPBP2 STUB1 FBXL6 HCFC1R1 VARS2 RPS27A DRC3 CUTA SBF1 BCL2L11 MCM9 GUCY1A1 RNF215 ZDHHC5 UNC50 ZC3H11A PTCH1 ANKRD36B DOCK6 SHPRH SIRT6 PLEKHJ1 HDAC1 MLF2 GCDH RUVBL2 HMG20B MAEA RELT SRRM2 MPHOSPH8 MRPS22 CLU ACBD4 P2RX7 NOL3 STIL CPT1B SPTAN1 TRMT13 PCCB TRAPPC2L CHD6 RELB POMT1 CNTROB PCYT1A COMMD7 SLC9A6 BMAL1 TCAIM RASSF4 GDI2 CHTOP CYP27B1 PTPRF GBA2 GORASP1 SLC38A7 SPACA6 CAPN1 COPA NEIL1 FASTKD4 RAD9A CPNE2 LRRC49 HMGN1 DUS3L DDX47 RABGGTB RAD52 EPS8L2 ASTN2 JMJD7-PLA2G4B PARP1 RBBP7 SLC2A3 CPNE3 COG2 ELOB TNXB LIME1 DHPS SMTN HMGN2 RPL10 RPAP1 PLCB2 EIF6 DET1 RPS9 DHX37 PLEKHM2 KATNB1 RPS7 DRG2 ORMDL1 BRF1 KLHL35 EIF5A TGFB1I1 ASPSCR1 PODXL NADSYN1 DLG4 DDX51 ARGLU1 INTS8 SLC17A9 PSMD8 TPRN CARD8 PSMD12 PORCN TMEM59L GMPR2 H2AZ1 PCYT2 CCS CYTH2 SPIN3 FAH XPO1 YWHAB ZNF232 FADS3 ATP1A3 EXOC7 PAQR6 HNRNPM MIF4GD CNBP DCAF11 SUGP2 IQGAP3 PHB2 NDUFV1 PIGQ NME4 WDTC1 RSRC2 DHRS13 ALAD PSMB4 RHPN1 LOC102724159 AMD1 PLXNB3 ZFPL1 MORF4L1 TRMT112 CDIPT EXOSC9 ANK3 METTL22 NOL8 ARHGAP4 CHAC1 SLC22A5 WDR12 CYP4V2 HSD17B4 IMPDH2 PICK1 HK1 EGFL8 ELMO2 PFAS KLF4 RPS6KB1 SLC3A2 RPL18 MARF1 TSPAN31 ANKLE1 FBXO9 RAB15 PLXNB1 GRINA SRA1 ZFAND2B TFAP4 NR2C2 BRD9 GTF3C1 TCEAL4 C21orf58 ENO2 RECQL PCBP4 DENND4C CAMKK1 EIF3G EFTUD2 HNRNPLL LTC4S SCARB1 CTU2 DPM2 RSKR RANBP3 MACF1 ANXA5 TGFBI ABCA7 TMEM141 SNX27 TMEM107 LPCAT4 CYB5A CSNK1D DOCK9 TMEM184A SETD6 TNFRSF25 GDPD3 GPATCH4 LRCH4 BRAT1 MAGED2 ZMYM5 CNOT3 RAB3IP IFT27 TNS3 TSEN54 DDX46 PFKM ABCC10 TSTD1 TMEM161A BCS1L IKBKB PCSK4 CPSF7 RNF126 ATRX PCK2 PHGDH PSMD2 PPP1R16A TSEN2 P3H1 IL12A PCBP2 MAPKBP1 SEC14L2 EIF3C L3MBTL2 ILF3 MOGS RAPGEF3 GBP1 CROCC VPS13B RPS15 RPL11 FUS VCP NOMO1 DGCR2 P2RX6 TTLL3 ABCG1 EML3 IPO4 MAN2A2 SLC41A3 THOP1 CHMP2A GTF2H2C LONP1 PBXIP1 POMGNT1 GRN C1orf159 IRF3 RPLP1 CASP4 ZWINT ITFG2 CLK4 IDI1 RAD51D CDK2 KCNN4 RBM41 PTGES2 MAP4K2 TMED9 RPLP0 RPS18 TPCN1 MTHFR PPP1CA ZMIZ2 TIMCC PLEKHA1 TJP2 EPC1 CEP192 HOOK2 DDX39A PLOD3 ID1 IFT122 YDJC ADGRE5 SAMD9L HDGF TCOF1 ESPL1 ATXN2L ZNF181 RPAIN MAGED1 CDK16 GGNBP2 FANCI RFNG GSTZ1 ECI2 IL17RB MTUS1 RMP64 DACH2 F12 POP5 PYCR1 CRTC2 NAGA CCNB2 ZCCHC8 C9orf72 ILF2 RLIG1 MRPL2 KRTCAP2 TUBA1A PRX RNF220 IGF2R UBE2V1 ITGA3 NT5C3B RUFY1 RMND5B PLPPR3 PRPF40B NCAPH2 DRAP1 PTPN21 HAUS5 TMEM218 DYNC1LI1 DEDD RPS26 CCER2 AKR1C2 CSNK1G2 UBQLN1 HNRNPH3 MRNIP MOCS2 PIGH DYNC1H1 SLC35B1 GCA TBL3 SPG7 ILK CCHCR1 PRRC2A GNPTG LRRC41 ANKS3 RGP1 LEMD3 PCIF1 NUP62 TJAP1 ACTG1 DPH7 DZIP3 OCIAD2 PHIP HNRNPU KANK1 COL7A1 AQR HARS1 ARMC10 PDHB SARM1 ZNF446 SGSM2 PLK2 NOTCH4 MAGOHB TUBB6 HDAC3 LDLRAP1 PELP1 PIAS3 ELMOD3 SUPT6H NSUN5 FZR1 ARHGAP27 RINL AMZ2 C1D CREBZF UCK1 CTPS1 RPRD1A STARD3NL TASOR2 CDCA7 OSBPL2 NSMF SNX17 PREB PDGFC NDUFS7 BIRC2 PGAP3 POLK MCM7 HLA-DOB DPP7 SLC25A1 BCKDHA ATP13A2 ACADVL ARHGEF1 PISD ATG4D PFDN5 HAUS7 RAD17 RWDD2B DHX8 RGS11 CORO1A SUOX SAMD4A DNAJB12 CDK10 POMZP3 TKFC ABCD4 NME3 INTS6L ACAA1 KLC2 CSRP1 ZBTB21 CFAP410 PILRB ZSCAN31 COMTD1 ITGA5 ANKRD11 TRIM41 VPS28 SLC75A1 MED15 NAA10 DNAJA3 UCHL1 HRAS DHRS2 NBEAL2 CERS2 NDEL1 GALK1 TSPAN4 ZBED11 MUS81 TDG PRICKLE3 FYCO1 SUN1 FAHD2A GSTP1 PGGHG KANSL2 TSC2 CLPTM1L ANKRD13D NPRL2 SYVN1 FGG PAXX TCF25 GUK1 SEC31B GRK2 RFC5 ALDH3B1 HLA-A MVD SAMHD1 BAZ2A NT5DC2 WDR62 NTRK1 TAF6 PIP4P1 REC8 SEPTIN7 NGDN NABP2 LTBR PABIR3 L3MBTL1 NAA25 RPS10 DHRS4L2 REPS1 NLRC5 RPL14 EIF2B5 HSPA9 TMEM98 SIRT7 RPL12 TM7SF2 CEP95 ZYX COASY VPS16 DNAJC2 STX10 NUMA1 WDR19 UBE2D3 SNX15 WDR74 NEDD1 NIT1 SULT1A2 EML2 TMEM120A LRRC46 MROH1 STK16 COPS3 TRIM14 ABCB6 STAT2 SPHK1 SHISA5 EWSR1 HEMK2 ABHD11 ZNF333 WHR1 SMOX SREK1 PDCD6 GSTK1 WWP2 NUDT8 TMEM91 GTF3C2 PINK1 TMEM147 IQCC KDM3B HIP1R TXNRD2 YIF1B THADA TRMT6 TMEM106A ACTR10 SLC35H1 RELL2 MAP3K12 WRAP73 RPL23 P4HTM GADD45B ASXL1 ING4 PRC1 TRAPPC6B NDUFB10 DNAH1 C8orf58 NKIRAS2 ZNF711 ATF4 APAF1 DGKZ CLCN2 ZNF692 SNRNP25 CKB ZNF653 TRPM4 CYBA SNRPA1 CBARP CCDC24 TUBA4A RBCK1 TSLIG3C TATDN1 ZNF76 COMMD3 CHKB ATP6V1B2 LAMP1 EBF4 NEK9 MAF1 PGAP2 ARAP1 MAPK7 UPF1 PKN1 FTSJ1 IDH3A EMD LRRC51 LOC102724594 EME1 SBNO2 SMARCC2 BSDC1 ASIC3 LRRC57 DUS1L GTPBP4 CFAP119 CD9 HAGHL MZF1 RPS27 H3-3B UBA5 LMF2 CLK1 TRIM22 HLA-F SF1 RBM33 REX1BD CYB5D1 TSPYL2 SLC12A4 EIF5 BICD2 NPHP4 NARF WDR46 NFATC4 TEDC2 DECR2 RANBP1 B4GALNT4 EPN2 GFUS AHCY ARRDC1 NUBP2 TRMU ACTB ARRDC2 STK11 HID1 RPGR NRBP2 PTMA NUCB1 ARHGEF4 NAGK MUTYH WAC PTPN18 FN1 RHOT2 THOC1 TRAPPC4 LAMA1 ARHGAP23 C1R PPP2R1B VWCE CERS4 NEK8 TMEM150A TINF2 ARF5 NAPEPLD COP1 IFI44 STX18 RNF123 ARL2 EIF1 ADCY6 RAD23A GRIN2C PLPP5 COL3A1 ZNF598 INVS PLCD4 NSMCE1 STARD9 PPIL2 RPL9 CYB5R1 MTMR11 STXBP2 STK40 GBA1 RNF207 KIF22 DYNC1I2 MCOLN1 CHCHD7 SLC7A6 KCNAB3 GABARAPL1 MICALL2 ROBO3 BDH2 PTPN6 CTSF PFKL DNAJC4 SH3BP2 CENPX TMC6 GTF2H4 WBP1 MTX1 CARMIL3 PNPT1 PSMA4 BTNL9 PRAME RALGDS TYMP ADAM17 HIRIP3 RPL31 DVL2 CCDC14 NOP56 ABCF3 SLC35A5 EIF4A2 NR1H3 CREB3 C1orf35 BCKDK MTF2 PIGO DDX23 PRP4K CAPRIN2 PKD1 CPNE1 USP15 METTL25B SLC9A5 MAT2A NR2C2AP CLCN7 PPIA C8orf33 TIAL1 SUN2 UBL5 FAM50A NAT9 PRMT2 MIB2 PPM1F PPIE KTN1 VDAC2 ARHGEF16 MRPL23 TMUB2 SCRIB NOC3L TNFAIP2 DCAF7 GIT1 RPS11 TAF1D RIOK1 NT5C MOB2 APEX1 NFKBID NUP85 ARPC3 CTSA RBM5 TMEM94 NUP54 LLGL2 COX4I1 BTBD3 DENND5A STOML2 TUBGCP4 USP11 HFE EHMT2 GOLGA2 IL17RC LYPLA2 PNPLA2 CDK11A MCRIP2 UBXN6 OGT MAPK15 FBXW7 SORBS3 PNCK ARFRP1 SEC14L1 TRA2A PTPRM CHD4 NECAP1 CD55 NEURL4 IFT22 VPS51 MANBA SSX2IP NDUFS2 DDX41 PHF12 SNAP23 KRIT1 PTPRS CHCHD5 ABHD17A TCEA2 B4GALNT1 CHID1 KAZN PRRT3 MYO18A PRPF31 ZNF655 RPL4 POLR1C FTH1 MFSD8 MPDZ HDAC6 BBS2 MARS1 SAT2 MYO9B CXCL3 TARDBP MMAB B9D1 PDZD7 CLUH MAP2K2 PNPLA7 EPOR CCDC136 SRP14 RNASEH2B CAD MED22 RCCD1 TIMELESS DDX11 KLK1 ZNF317 HEXA MLXIPL CENPT EFCAB7 RPL13A CTCF LUC7L TAF15 PNPO CAPN2 ABHD14A-ACY1 RRAS SIDT2 GTF2F1 MLST8 ETV4 DDX56 NF2 BTF3 CCNL2 KIZ NPHP1 RAB4B PLPBP DPF2 GAK MTA1 APEH COL9A3 GIGYF1 MED8 OTUB1 PML NFKBIA DARS2 WDR73 OXA1L SKIC2 RIOK3 ILKAP TAF1C TCIRG1 APBB3 TRIP10 POLR3C SMARCB1 MINK1 POLR2G RPL10A USP42 KLHDC2 ADD1 SF3A2 DDX17 NECAB3 SAP30BP DPF1 MED12 USP16 KDM3A DDX52 PLXNB2 GTPBP3 RHOC RNASEH2A TPP1 TGOLN2 CXXC1 NCK1 CDK18 ZNF248 SLC2A4RG TAB3 ECM1 XPNPEP1 AAMP SRSF5 SPAG4 COQ8A JAG1 SREBF1 ADAR EIF3D TNFRSF10B LMNTD2 URM1 BTBD19 CARS2 HACL2 RAB24 EMG1 HTT RPS20 DDX27 MOK NOP53 COX7C ABCA2 AKNA PRMT5 TBCE MARCHF6 CDC42SE1 JTB VAMP1 PCDHA13 RAD54L2 RANGRF FXYD5 FAM107A ANAPC5 NAPRT XRCC1 GSDMD LSS MRPL55 ATRIP FLII MITD1 CTNNB1 CTDNEP1 FGD3 HDAC7 IFT43 MAD2L2 CIAO1 GPATCH2L ANKHD1-EIF4EBP3 TROAP IFRD2 PSMC4 NR4A2 ATOSB CACNA2D3 ARHGEF40 COPG1 FMNL1 WDR6 RUSC1 NAGPA SRSF7 MICAL1 CD274 RNASEK HECTD3 TPM2 HLA-C NDUFA10 NMRK1 HMGA1 APBA3 HYOU1 PSME1 TBC1D10A LLGL1 ACCS STRADA MLKL OCEL1 ACTR1B CEP350 HDAC8 SYNE3 DPP3 MROH6 STMN1 BAX ZSCAN2 PIGA SYMPK GALT SETDB1 TAF9B SOCS2 TMEM41B OTUD5 JMJD8 SPATA20 NF1 DTX3 PEX1 UQCRQ DCXR MAGIX SLC25A11 ESYT3 HARS2 ISCU SSBP4 AGER ATAD3B IMP4 ATP5F1D FHIP2B ERCC3 RPL3 LDHD RREB1 ITSN1 MTG1 TAPBPL SLC25A39 XAB2 SERAC1 PLEKHG5 OAZ1 TTC19 MX1 PAF1 U2AF1 KIFC2 CELSR2 DENND4B PTTG1 DHX9 ANKRD28 SLC26A6 AP1G1 HSPH1 COG4 DNAJB2 P2RX4 COQ6 IRAK1 FBL DCTN2 GON4L PDE4A MGAT4B MPDU1 TMEM259 MAU2 SPEG DPAGT1 POR ECHDC2 ADM GOLGA8B GLYCTK SSR2 SCARB2 HDLBP IBTK RPS4X PPP1R12C SFI1 GLYR1 EEF1D TIMM17B PQBP1 CCDC57 EHMT1 NPC1 OXSM SPATA7 PSMC3IP NPEPPS ZNF34 PSMD4 YBX3 ARAP3 NUDT17 C1orf174 FAM241B AXIN1 SLC20A1 SHMT2 ACAD11 USP14 PRIM1 RHBDF2 LTA4H FBXW10B PLEKHG4 ACP2 MEN1 RHBDF1 BCAM GGT1 LDAF1 LRP1 RPS2 MYBBP1A RBM25 ERCC2 AMDHD2 LAMB2 RAN BRAF CFH MLXIP PAN2 PLD2 ATP13A1 GPAT4 ALOX15 PARP9 USF2 PITPNM1 BECN1 PER1 RAB34 ARFGAP1 NISCH DMTN POLE3 DENND2B FLAD1 CETN2 SRRM1 MDK LGALS1 CELSR3 DPP9 KRT18 RPL30 EOGT MPP2 ZNF7 NR2C1 ARHGDIA CCDC28B C6orf136 NDRG2 OSBPL7 ATP6V0B FDXR MSL3 BTN3A1 RPL7A VPS33B PIP5KL1 CDC16 SNRPE RNF44 GATD3 TRMT2B B4GALT3 UHMK1 HEMK1 CDC37 MYD88 RBM45 DGCR8 RRP12 TNK1 EFEMP1 FKTN VPS26C DDX5 TRPM7 ZFC3H1 EEIG1 CACNA2D2 IDH3G CCDC88A GMPPB MED25 APC2 ITSN2 B4GALNT3 TTC8 JUP UBE3A DRC4 PIH1D1 LIG3 ACAD8 RPSA ZGPAT CWC25 DCTN1 STING1 HEXD NXF1 AP1G2 BTN3A2 PA2G4 FSAF1 MFN1 HNRNPC UBXN1 SIPA1L1 WDR90 TRPV1 TRIM33 SLC2A6 MAN2C1 ASAH1 DAP3 TTC23 MYRF TBC1D20 MPV17 ANXA4 HMBS CDC23 NUCLEOLIN ZDHHC13 SZT2 MCRS1 HPS4 CFAP20 WDR11 DHRS1 PHKG2 SHKBP1 HSPG2 C2CD2L SHFL POFUT2 ZNF517 SH3TC2 POLG S100A13 DERL3 C14orf93 PSMD13 ST3GAL1 TUBA1B ABCB8 PSMB9 PWWP3A MRPL20 GNAS SETMAR TBK1 PTGR2 MFSD2A CDIN1 SMARCD3 PPP1R7 METTL17 PSME2 ZNF226 CCDC183 TNS2 MKNK2 MSTO1 ZMYM2 PRKAG1 DYNLL1 CACNB3 DNAJC11 EIF3M RPL13 CCDC90B SELENBP1 ALKBH2 POLM ZZZ3 PHAF1 PITRM1 SSR4 SEC24C ARL6IP4 NID2 HAUS3 NUP88 PRKCSH FGFR1 AMT SLC33A2 ZNF419 MED17 ZNF276 CARD9 HNRNPH1 BCLAF1 STRN4 TNFRSF14 ZSWIM7 FCHSD1 SULF2 CATSPER2 CLCN3 MMS19 GNL3 PPP5C NELFCD IFT80 CSK LSR FAM219B ZFYVE19 MRRF HNRNPL EIF4G1 NUP35 ATP7B TTC12 SETD5 NOP2 EXOSC2 IFI16 SART1 PLCD1 GPS2 RABL6 TPT1 ADGRD1 NDUFS3 USP20 SUPT7L UBE2T TRIM66 CPSF1 NONO RTF2 PRPF39 DGAT1 UGP2 RPS21 EME2 MAP3K6 SMYD2 SLC33A1 ELOVL1 RBM8A PTBP1 EGLN2 PLSCR1 HSPE1 METTL23 WDR97 ARFGEF1 IQCK GRSF1 RMC1 RTTN ARHGAP21 PLK3 CCNDBP1 CEP170 NMRAL1 THBS1 VPS13D RRM2 PIDD1 DCAF13 ULK3 MTA2 NELFE MTMR1 NPAS2 ANKRD54 ATPAF2 UNC119 CRELD1 CALCOCO1 SLC25A3 MAN2B1 TMEM175 ATG9A HSF1 TRIM27 RABGGTA STX4 HSD11B1L CUEDC1 PSMB10 TRIM16 E2F4 UBXN11 SLC29A1 SGCE AUP1 GSS DUSP28 CENATAC CASP2 POLD1 EED PLEKHN1 PLEKHH2 METTL4 IFT140 ARHGAP32 METTL3 SLC2A11 USE1 GET4 MAPK12 EFHC1 DMAC2 ORC2 WDR55 KIAA1671 PPOX GPAA1 TPR CRACR2B AFTPH MEGF6 SLC39A9 MAP7D1 NOP16 WDR45 KLHL21 SLC10A3 HDAC10 PPP2R2A UBE2Q1
